Paper: PMC12641214
Gene lists read by software from the paper's tables and supplementary files (Rummagene). Names were converted to human gene symbols, whatever the organism studied; row order is not kept.

Column: research.0946.f1.docx-1-Genes
Genes (18): TIMP1 IL15 CSF1 CCL20 TLR2 IRF1 CCL5 CCL2 CXCL10 CSF3 CXCL11 CXCL8 IL1B IL1A NFKBIA NFKB1 CCR7 ICAM1

Column: research.0946.f1.docx-1-Genes_1
Genes (18): TNFRSF1B CX3CL1 MEFV IL4R TNFAIP6 SELE LIF EDN1 C3AR1 CCL7 IL15RA CYBB SERPINE1 NOD2 TNFRSF9 TLR3 CDKN1A IL7R

Column: research.0946.f1.docx-1-Genes_2
Genes (19): HBEGF CD82 TNFSF9 RIPK2 BDKRB1 KLF6 OLR1 AQP9 LAMP3 NAMPT APLNR IRAK2 BTG2 ITGA5 CMKLR1 MMP14 FFAR2 PTGER4 GNA15

Column: research.0946.f1.docx-1-Genes_3
Genes (19): VIP KCNJ2 BEST1 SPHK1 ICAM4 CHST2 RGS16 TAPBP OSMR PTPRE ICOSLG HRH1 EBI3 PTGIR NMI GP1BA RNF144B INHBA ITGB8

Column: research.0946.f1.docx-2-Genes
Genes (46): CXCL8 CXCL12 EDN1 CASP1 AGT THBS1 TIMP1 SERPINE1 GFAP CCL2 IL15 CSF1 B2M PLG CEBPB STAT3 TLR3 CSF2 CXCL10 JUN CD274 CCL5 NFKB1 MMP3 IL1B NFKBIA CD44 TLR2 CCR7 CASP8 ICAM1 TNF TGFB1 CSF3 IL1A ITGAM KIT HMOX1 EGFR PTGS2 TNFRSF1A IRF1 SELE CD4 VCAM1 MMP9

Column: research.0946.f1.docx-2-Genes_1
Genes (46): CXCL2 MMP14 ITGB2 PLAT VEGFC IL33 F2 CDKN1A ATF3 CYBB GPT HSPA8 TNFRSF1B NOD2 APOB KLF4 SQSTM1 A2M RUNX2 IL11 SOCS3 FAS AGTR1 TGFA HBEGF TNFAIP3 HLA-A SOCS1 PLAU C3 LCN2 EGR1 FLT1 IL6R SERPINA1 TLR7 SOD2 MMP1 ENG BCL6 VTN NOTCH1 LTF SOX2 LGALS3 CD38

Column: research.0946.f1.docx-2-Genes_2
Genes (47): NPPA IRF5 ETS1 ADRB2 HSPA1B MAOB BMP4 CIITA CYP2E1 NPY PTX3 HPX NAMPT PDGFB BMP2 GADD45B JUNB OLR1 XBP1 CYP1A1 TLR6 TREM2 MMP13 BAX PTGS1 GDF15 IGF2 RAC2 ISG15 APOH TNFRSF10B GADD45A MME BCL2A1 COL18A1 KLF2 NTRK2 PPP1R15A HLA-B TAC1 CXCL16 CYP2C9 RBP4 NQO1 DDIT3 CP KRT18

Column: research.0946.f1.docx-2-Genes_3
Genes (47): PRNP FTL SLC7A11 FABP1 TRIM21 ACHE CYP19A1 ACO1 GCLM CD79A VIP MT-CO3 TNFRSF10A TF GAP43 MT-ATP6 MT-CO2 CYP1A2 HSPA1A SERPINA3 MT-ND4 TTN SFTPD NCF2 FTH1 BDKRB2 G6PD PLA2G4A NEFL MT-CYB HBB ADORA2A BBC3 DUOX1 GAL CYP2C8 CASP4 GAD1 BAG3 CYP27B1 GP1BA MSN TPM1 NR4A2 MT-ND1 RXRA SGK1

Column: research.0946.f1.docx-2-Genes_4
Genes (47): SESN2 CYP2A6 KCNJ2 FRZB HRH1 MAP2K6 PFN1 SORL1 PDE4A TFEB RYR3 UCP1 EPHX2 ASS1 NRG1 MT-ND3 SCN4B GLS2 TNIP1 ACOX2 PLD1 LGALS1 LCAT ABCC3 BACH2 TPK1 DMD JAZF1 SLC18A2 FMO3 ADH1C OSGIN1 TYRP1 DRD4 ADH1A ABCC8 MT-ND2 ZC3H12A HSPA6 DUSP19 OPTN KCNQ1 MAP2K3 ENDOG PDLIM4 FDXR TRPA1

Column: research.0946.f1.docx-3-Gene
Genes (10): GAPDH ICAM1 CXCL8 TLR2 NFKB1 CCL2 CXCL10 IL1A CCR7 CCL5
